Paper: PMC3528025
Source: Rummagene, which extracts columns of genes from supplementary tables. Genes are given as human symbols even where the study used another organism, and not in the table's order.

Column: ers315.nxml--Unnamed_0
Caption: gene expression map for Arabidopsis development (Schmid et al., 2005), and is summarized in **Table 1**  Relative expression of 10 members of the ZIP family of transporters in Arabidopsis in 7-, 15-, and 21-day-old plants compiled from the AtGenExpress database ( Schmid et al., 2005) Listed are the relative expression of 10 Arabidopsis ZIP family members in both root and shoot (leaf) tissue. Relative expression values are in relation to expression of internal standards on the Affymetrix ATH1 arrays used for the studyZIP1ZIP2ZIP3ZIP5ZIP6ZIP7ZIP9ZIP10ZIP11ZIP12
Genes (8): SLC39A10 SLC39A12 SLC39A9 SLC39A7 SLC39A6 SLC39A1 SLC39A5 SLC39A11
